Paper: PMC10253126
Source: Rummagene, which extracts columns of genes from supplementary tables. Genes are given as human symbols even where the study used another organism, and not in the table's order.

Column: ijms-24-09187.pdf-4-Gene
Genes (7): CASP9, CASP8, PTEN, MALT1, CASP3, BAX, TCEAL1
